Paper: PMC8249634 (part 3 of 3)
Gene lists read by software from the paper's tables and supplementary files (Rummagene). Names were converted to human gene symbols, whatever the organism studied; row order is not kept.

Column: 41422_2021_467_MOESM10_ESM.xlsx-cycle_gene_list-gene_symbol
Caption: the in silico human surfaceome (http://wlab.ethz.ch/surfaceome/)105 and HumanTFDB3.0 (http://bioinfo.life.hust.edu.cn/HumanTFDB/) database websites (Supplementary information, Table **S4**)  Supplementary information, Table S4
Genes (97): ANLN, ANP32E, ATAD2, AURKA, AURKB, BIRC5, BLM, BRIP1, BUB1, CASP8AP2, CBX5, CCNB2, CCNE2, CDC20, CDC25C, CDC45, CDC6, CDCA2, CDCA3, CDCA7, CDCA8, CDK1, CENPA, CENPE, CENPF, CENPU, CHAF1B, CKAP2, CKAP2L, CKAP5, CKS1B, CKS2, CLSPN, CTCF, DLGAP5, DSCC1, DTL, E2F8, ECT2, EXO1, FEN1, G2E3, GAS2L3, GINS2, GMNN, GTSE1, HELLS, HJURP, HMGB2, HMMR, JPT1, KIF11, KIF20B, KIF23, KIF2C, LBR, MCM2, MCM4, MCM5, MCM6, MKI67, MSH2, NASP, NCAPD2, NDC80, NEK2, NUF2, NUSAP1, PCNA, PIMREG, POLA1, POLD3, PRIM1, PSRC1, RAD51, RAD51AP1, RANGAP1, RFC2, RPA2, RRM1, RRM2, SLBP, SMC4, TACC3, TIPIN, TMPO, TOP2A, TPX2, TTK, TUBB4B, TYMS, UBE2C, UBR7, UHRF1, UNG, USP1, WDR76

Column: 41422_2021_467_MOESM10_ESM.xlsx-TF_list-TF_genes
Genes (1782): A1CF, ABCF2, ABL1, ACAA1, ACO1, ADARB1, ADNP, ADNP2, AEBP2, AFF4, AGAP2, AGGF1, AGMAT, AHCTF1, AHR, AHRR, AIRE, AKR1A1, ALX1, ALX3, ALX4, ANHX, ANXA1, ANXA11, APEX1, APEX2, AR, ARFGAP1, ARG1, ARG2, ARID3A, ARID3B, ARID3C, ARID5A, ARID5B, ARNT, ARNT2, ARX, ASAP3, ASCC1, ASCL1, ASCL2, ASH2L, ASPSCR1, ATF1, ATF2, ATF3, ATF4, ATF5, ATF6, ATF6B, ATF7, ATOH1, ATOH7, ATOH8, AVEN, BACH1, BACH2, BAD, BANP, BARHL1, BARHL2, BARX1, BARX2, BATF, BATF3, BAX, BBX, BCL11A, BCL11B, BCL3, BCL6, BCL6B, BCLAF1, BDP1, BHLHA15, BHLHE22, BHLHE23, BHLHE40, BHLHE41, BMAL1, BMAL2, BNC1, BNC2, BOLL, BORCS8-MEF2B, BPTF, BRCA1, BRF1, BRF2, BSX, C19orf25, CANX, CARF, CAT, CBFA2T2, CBFB, CBX7, CCDC169-SOHLH2, CCDC25, CCN5, CCNT2, CD59, CDC5L, CDK2AP1, CDX1, CDX2, CDX4, CEBPA, CEBPB, CEBPD, CEBPE, CEBPG, CEBPZ, CELF4, CELF5, CELF6, CENPB, CERS2, CERS3, CERS4, CERS5, CERS6, CFL2, CHD2, CHURC1, CIC, CKMT1B, CLK1, CLOCK, CNOT3, CNOT4, CNOT6, CPEB1, CPSF4, CPTP, CREB1, CREB3, CREB3L1, CREB3L2, CREB5, CREBL2, CREBZF, CREM, CRTC2, CRX, CSNK2B, CSTF2, CTBP1, CTCF, CTCFL, CTNNB1, CUX1, CUX2, CXXC1, CYB5R1, CYCS, DAB2, DAZAP1, DBP, DBX1, DBX2, DDIT3, DDX20, DDX4, DDX43, DDX53, DEAF1, DGCR8, DHX36, DIABLO, DIS3, DLX1, DLX2, DLX3, DLX4, DLX5, DLX6, DMAP1, DMBX1, DMC1, DMRT1, DMRT2, DMRT3, DMRTA1, DMRTA2, DMRTB1, DMRTC2, DNAJC21, DNMT1, DNMT3A, DNTTIP1, DPRX, DR1, DRGX, DTL, DUS3L, DUSP22, DUSP26, DUX4, DUXA, E2F1, E2F2, E2F3, E2F4, E2F5, E2F6, E2F7, E2F8, E4F1, EBF1, EBF2, EBF3, EBF4, ECSIT, EDN1, EEF1AKMT3, EEF1D, EGR1, EGR2, EGR3, EGR4, EHF, EIF5A2, ELF1, ELF2, ELF3, ELF4, ELF5, ELK1, ELK3, ELK4, EMX1, EMX2, EN1, EN2, ENO1, EOMES, EP300, EPAS1, ERF, ERG, ESR1, ESR2, ESRP1, ESRP2, ESRRA, ESRRB, ESRRG, ESX1, ETFB, ETS1, ETS2, ETV1, ETV2, ETV3, ETV4, ETV5, ETV6, ETV7, EVX1, EVX2, EWSR1, EXO5, EXOSC3, EZR, FAAP24, FANK1, FBXL19, FERD3L, FEV, FEZ1, FEZF1, FEZF2, FGF19, FHL2, FIGLA, FIP1L1, FIZ1, FLI1, FOS, FOSB, FOSL1, FOSL2, FOXA1, FOXA2, FOXA3, FOXB1, FOXB2, FOXC1, FOXC2, FOXD1, FOXD2, FOXD3, FOXD4, FOXD4L1, FOXD4L3, FOXD4L4, FOXD4L5, FOXD4L6, FOXE3, FOXF1, FOXF2, FOXG1, FOXH1, FOXI1, FOXJ1, FOXJ2, FOXJ3, FOXK1, FOXK2, FOXL1, FOXL2, FOXM1, FOXN1, FOXN2, FOXN3, FOXN4, FOXO1, FOXO3, FOXO4, FOXO6, FOXP1, FOXP2, FOXP3, FOXP4, FOXQ1, FOXR1, FOXR2, FOXS1, FUBP1, GABPA, GABPB1, GADD45A, GAR1, GATA1, GATA2, GATA3, GATA4, GATA5, GATA6, GBX1, GBX2, GCM1, GCM2, GFI1, GFI1B, GIT2, GLI1, GLI2, GLI3, GLI4, GLIS1, GLIS2, GLIS3, GLYCTK, GMEB1, GMEB2, GOT1, GPAM, GPANK1, GPD1, GRHL1, GRHL2, GRHL3, GRHPR, GSC, GSC2, GSX1, GSX2, GTF2A1, GTF2A1L, GTF2A2, GTF2B, GTF2H3, GTF2I, GTF2IRD1, GTF3A, GTF3C2, GTF3C5, GTPBP1, GTPBP6, GZF1, H1-10, H2AC21, H2AZ1, H2BC15, H2BC21, HADHB, HAND1, HAND2, HBP1, HCFC2, HCLS1, HDAC1, HDAC2, HDAC3, HDAC8, HDX, HELT, HES1, HES2, HES4, HES5, HES6, HES7, HESX1, HEY1, HEY2, HEYL, HHAT, HHEX, HIC1, HIC2, HIF1A, HIF3A, HINFP, HIRIP3, HIVEP1, HIVEP2, HIVEP3, HLCS, HLF, HLTF, HLX, HMBOX1, HMG20A, HMG20B, HMGA1, HMGA2, HMGB1, HMGB2, HMGB3, HMGB4, HMX1, HMX2, HMX3, HNF1A, HNF1B, HNF4A, HNF4G, HNRNPA0, HNRNPA1, HNRNPC, HNRNPH3, HNRNPLL, HOMEZ, HOXA1, HOXA10, HOXA11, HOXA13, HOXA2, HOXA3, HOXA4, HOXA5, HOXA6, HOXA7, HOXA9, HOXB1, HOXB13, HOXB2, HOXB3, HOXB4, HOXB5, HOXB6, HOXB7, HOXB8, HOXB9, HOXC10, HOXC11, HOXC12, HOXC13, HOXC4, HOXC5, HOXC6, HOXC8, HOXC9, HOXD1, HOXD10, HOXD11, HOXD12, HOXD13, HOXD3, HOXD4, HOXD8, HOXD9, HP1BP3, HSF1, HSF2, HSF4, HSFY1, HSFY2, HSPA1L, HSPA5, HTATIP2, HUNK, ID1, ID2, ID4, IKZF1, IKZF2, IKZF3, IKZF4, IKZF5, IL21, IL24, ILF2, ING3, ING4, INSM1, INSM2, IRF1, IRF2, IRF3, IRF4, IRF5, IRF6, IRF7, IRF8, IRF9, IRX1, IRX2, IRX3, IRX4, IRX5, IRX6, ISL1, ISL2, ISX, IVD, JAZF1, JDP2, JRK, JRKL, JUN, JUNB, JUND, KCNIP1, KDM2A, KDM2B, KDM4A, KDM4B, KDM4C, KDM4D, KDM4E, KDM5A, KDM5D, KDM7A, KHDC4, KIF22, KLF1, KLF10, KLF11, KLF12, KLF13, KLF14, KLF15, KLF16, KLF17, KLF18, KLF2, KLF3, KLF4, KLF5, KLF6, KLF7, KLF8, KLF9, KLRG1, KMT2A, KRABD5, LARP1, LARP4, LAS1L, LBX1, LBX2, LCORL, LEF1, LHX1, LHX2, LHX3, LHX4, LHX5, LHX6, LHX8, LHX9, LIN28A, LIN28B, LMO2, LMX1A, LMX1B, LRRFIP1, LSM6, LTF, LUZP1, LUZP2, LYL1, MACROH2A1, MAF, MAFA, MAFB, MAFF, MAFG, MAFK, MAGEA8, MAGED4, MAGEF1, MAGOH, MAP4K2, MAPK1, MAX, MAZ, MBD1, MBD2, MBTPS2, MCTP2, MDM2, MECOM, MECP2, MED30, MEF2A, MEF2B, MEF2C, MEF2D, MEIS1, MEIS2, MEIS3, MELK, MEOX1, MEOX2, MESP1, METTL14, METTL3, MEX3C, MGA, MIEF1, MIOS, MITF, MIXL1, MKX, MLX, MLXIP, MLXIPL, MNT, MNX1, MORN1, MRPL1, MRPL2, MRPS25, MSC, MSI1, MSI2, MSRA, MSRB3, MSX1, MSX2, MTERF1, MTF1, MTHFD1, MXD1, MXD3, MXD4, MXI1, MYB, MYBL1, MYBL2, MYC, MYCL, MYCN, MYEF2, MYF5, MYF6, MYLK, MYNN, MYOD1, MYOG, MYPOP, MYRF, MZF1, NAGS, NANOG, NANOGP8, NANOS1, NAP1L1, NCALD, NCBP2, NCOR1, NCOR2, NELFA, NELFB, NEUROD1, NEUROD2, NEUROG1, NEUROG2, NEUROG3, NF1, NFAT5, NFATC1, NFATC2, NFATC3, NFATC4, NFE2, NFE2L1, NFE2L2, NFE2L3, NFIA, NFIB, NFIC, NFIL3, NFIX, NFKB1, NFKB2, NFYA, NFYB, NFYC, NHLH1, NHLH2, NKX1-1, NKX1-2, NKX2-1, NKX2-2, NKX2-3, NKX2-4, NKX2-5, NKX2-6, NKX2-8, NKX3-1, NKX3-2, NKX6-1, NKX6-2, NKX6-3, NME1, NMI, NMRAL1, NNT, NOBOX, NOC2L, NONO, NOTO, NPAS2, NPAS4, NPDC1, NR0B1, NR1D1, NR1D2, NR1H2, NR1H3, NR1H4, NR1I2, NR1I3, NR2C1, NR2C2, NR2E1, NR2E3, NR2F1, NR2F2, NR2F6, NR3C1, NR3C2, NR4A1, NR4A2, NR4A3, NR5A1, NR5A2, NR6A1, NRF1, NRL, NUCB1, NUP107, NUP133, NXPH3, ODC1, OLIG1, OLIG2, OLIG3, ONECUT1, ONECUT2, ONECUT3, OSR1, OSR2, OTP, OTUD4, OTX1, OTX2, OVOL1, OVOL2, OVOL3, P4HB, PARP1, PATZ1, PAX1, PAX2, PAX3, PAX4, PAX5, PAX6, PAX7, PAX8, PAX9, PAXIP1, PBX1, PBX2, PBX3, PBX4, PCK2, PDCD11, PDE6H, PDLIM5, PDS5A, PDX1, PEG3, PGAM2, PGR, PHF12, PHF2, PHF21A, PHF8, PHLDA2, PHOX2A, PHOX2B, PHTF1, PICK1, PIK3C3, PIR, PITX1, PITX2, PITX3, PKM, PKNOX1, PKNOX2, PLAG1, PLAGL1, PLAGL2, PLG, POLD2, POLE3, POLE4, POLI, POLR2A, POLR3A, POLR3G, POU1F1, POU2AF1, POU2F1, POU2F2, POU2F3, POU3F1, POU3F2, POU3F3, POU3F4, POU4F1, POU4F2, POU4F3, POU5F1, POU5F1B, POU6F1, POU6F2, PPARA, PPARD, PPARG, PPARGC1A, PPP1R10, PPP2R3B, PPP5C, PQBP1, PRDM1, PRDM10, PRDM11, PRDM12, PRDM13, PRDM14, PRDM15, PRDM16, PRDM4, PRDM5, PRDM6, PRDM9, PRDX5, PRKAA1, PRKAA2, PRNP, PROP1, PROX1, PROX2, PRRX1, PRRX2, PSMA6, PSMC2, PSMD12, PTCD1, PTF1A, PTPMT1, PUM3, PURA, PURG, R3HDM2, RAB14, RAB18, RAB2A, RAB7A, RAD21, RAN, RARA, RARB, RARG, RAX, RAX2, RB1, RBAK, RBBP5, RBBP9, RBFOX2, RBM17, RBM22, RBM3, RBM42, RBM7, RBM8A, RBMS1, RBPJ, RBPJL, REL, RELA, RELB, REST, RFC2, RFC3, RFX1, RFX2, RFX3, RFX4, RFX5, RFX6, RFX7, RFX8, RFXANK, RFXAP, RHOXF1, RIOK2, RLF, RNASEH2C, RNF114, RNF138, RO60, RORA, RORB, RORC, RPL35, RPL6, RPP25, RPS10, RPS4X, RPS6KA5, RREB1, RTL8A, RUFY3, RUNX1, RUNX2, RUNX3, RUVBL1, RXRA, RXRB, RXRG, SALL1, SALL2, SALL3, SALL4, SATB1, SCAND1, SCMH1, SCRT1, SCRT2, SCX, SEBOX, SEMA4A, SETBP1, SETDB1, SF1, SF3B1, SFPQ, SFT2D1, SHOX, SHOX2, SIM1, SIM2, SIN3A, SIRT6, SIX1, SIX2, SIX3, SIX4, SIX5, SIX6, SLC18A1, SMAD1, SMAD2, SMAD3, SMAD4, SMAD5, SMAD6, SMAD7, SMAD9, SMAP2, SMARCA1, SMARCA5, SMARCC1, SMARCC2, SMC3, SMPX, SMUG1, SNAI1, SNAI2, SNAI3, SNAPC4, SNAPC5, SND1, SNRNP70, SNRPB2, SOCS4, SOD1, SOHLH2, SOX1, SOX10, SOX11, SOX12, SOX13, SOX14, SOX15, SOX17, SOX18, SOX2, SOX21, SOX3, SOX30, SOX4, SOX5, SOX6, SOX7, SOX8, SOX9, SP1, SP110, SP2, SP3, SP4, SP5, SP6, SP7, SP8, SP9, SPAG7, SPATS2, SPDEF, SPI1, SPIB, SPIC, SPR, SPZ1, SRBD1, SREBF1, SREBF2, SRF, SRP9, SRRM3, SRY, SSBP3, SSRP1, SSX2, SSX3, STAT1, STAT2, STAT3, STAT4, STAT5A, STAT5B, STAT6, STAU2, STK40, STUB1, SUCLG1, TAF1, TAF1A, TAF7, TAF9, TAGLN2, TAL1, TAL2, TBP, TBPL1, TBPL2, TBR1, TBX1, TBX10, TBX15, TBX18, TBX19, TBX2, TBX20, TBX21, TBX22, TBX3, TBX4, TBX5, TBX6, TBXT, TCEAL2, TCEAL6, TCF12, TCF15, TCF21, TCF23, TCF24, TCF3, TCF4, TCF7, TCF7L1, TCF7L2, TCFL5, TEAD1, TEAD2, TEAD3, TEAD4, TEF, TERF1, TERF2, TET1, TFAM, TFAP2A, TFAP2B, TFAP2C, TFAP2D, TFAP2E, TFAP4, TFCP2, TFCP2L1, TFDP1, TFDP2, TFDP3, TFE3, TFEB, TFEC, TFF3, TGIF1, TGIF2, TGIF2LX, TGIF2LY, THAP1, THAP12, THAP5, THOC2, THRA, THRB, TIA1, TIGD1, TIGD2, TIGD3, TIGD4, TIGD5, TIGD6, TIGD7, TIMELESS, TIMM44, TIMM8A, TLX1, TLX2, TLX3, TMEM33, TOB2, TOPORS, TP53, TP63, TP73, TPI1, TPPP, TRAF4, TRIB1, TRIB2, TRIB3, TRIM21, TRIM28, TRIM69, TRIP10, TRMO, TRMT1, TRPS1, TSC22D4, TSN, TSNAX, TULP1, TWIST1, TWIST2, U2AF1, UBB, UBE2K, UBE2V1, UBP1, UBTF, UBXN1, UGP2, UNCX, UQCRB, USF1, USF2, USP39, UTP18, VAMP3, VAX1, VAX2, VDR, VENTX, VEZF1, VPS4B, VPS72, VSX1, VSX2, WDR83, WT1, XBP1, XG, XRCC1, YBX1, YEATS4, YOD1, YWHAE, YWHAZ, YY1, YY2, ZBED1, ZBED6, ZBTB1, ZBTB11, ZBTB12, ZBTB14, ZBTB16, ZBTB18, ZBTB2, ZBTB20, ZBTB22, ZBTB24, ZBTB25, ZBTB26, ZBTB3, ZBTB33, ZBTB34, ZBTB35, ZBTB38, ZBTB39, ZBTB4, ZBTB40, ZBTB41, ZBTB42, ZBTB43, ZBTB44, ZBTB45, ZBTB46, ZBTB47, ZBTB49, ZBTB5, ZBTB6, ZBTB7A, ZBTB7B, ZBTB7C, ZBTB8B, ZC3H7A, ZCCHC14, ZCCHC17, ZDHHC15, ZDHHC24, ZDHHC5, ZEB1, ZEB2, ZFHX2, ZFHX3, ZFP1, ZFP14, ZFP2, ZFP3, ZFP30, ZFP37, ZFP41, ZFP42, ZFP57, ZFP62, ZFP64, ZFP69, ZFP69B, ZFP82, ZFP90, ZFP91, ZFP92, ZFPM1, ZFX, ZFY, ZHX1, ZHX2, ZHX3, ZIC1, ZIC2, ZIC3, ZIC4, ZIC5, ZIK1, ZIM2, ZIM3, ZKSCAN1, ZKSCAN3, ZKSCAN4, ZKSCAN5, ZKSCAN7, ZKSCAN8, ZMAT2, ZMAT4, ZNF10, ZNF100, ZNF101, ZNF107, ZNF112, ZNF114, ZNF117, ZNF12, ZNF121, ZNF124, ZNF132, ZNF133, ZNF134, ZNF135, ZNF136, ZNF138, ZNF14, ZNF140, ZNF141, ZNF143, ZNF146, ZNF148, ZNF154, ZNF155, ZNF157, ZNF16, ZNF160, ZNF165, ZNF169, ZNF17, ZNF174, ZNF175, ZNF177, ZNF18, ZNF180, ZNF181, ZNF182, ZNF184, ZNF189, ZNF19, ZNF195, ZNF197, ZNF2, ZNF20, ZNF200, ZNF202, ZNF205, ZNF207, ZNF208, ZNF211, ZNF212, ZNF213, ZNF214, ZNF215, ZNF217, ZNF219, ZNF22, ZNF222, ZNF223, ZNF224, ZNF225, ZNF226, ZNF227, ZNF23, ZNF230, ZNF232, ZNF233, ZNF234, ZNF235, ZNF236, ZNF239, ZNF24, ZNF248, ZNF25, ZNF250, ZNF251, ZNF253, ZNF254, ZNF256, ZNF257, ZNF26, ZNF260, ZNF263, ZNF264, ZNF266, ZNF267, ZNF273, ZNF274, ZNF275, ZNF276, ZNF28, ZNF280A, ZNF280B, ZNF281, ZNF282, ZNF283, ZNF284, ZNF285, ZNF286A, ZNF287, ZNF296, ZNF3, ZNF30, ZNF300, ZNF302, ZNF304, ZNF311, ZNF316, ZNF317, ZNF319, ZNF32, ZNF320, ZNF322, ZNF324, ZNF324B, ZNF326, ZNF329, ZNF331, ZNF333, ZNF334, ZNF335, ZNF337, ZNF33A, ZNF33B, ZNF34, ZNF341, ZNF343, ZNF345, ZNF35, ZNF350, ZNF354A, ZNF354B, ZNF354C, ZNF358, ZNF362, ZNF366, ZNF367, ZNF37A, ZNF382, ZNF383, ZNF384, ZNF385A, ZNF391, ZNF394, ZNF396, ZNF397, ZNF398, ZNF404, ZNF407, ZNF408, ZNF41, ZNF410, ZNF414, ZNF415, ZNF416, ZNF417, ZNF418, ZNF419, ZNF420, ZNF423, ZNF425, ZNF426, ZNF429, ZNF43, ZNF430, ZNF431, ZNF432, ZNF433, ZNF436, ZNF438, ZNF439, ZNF44, ZNF440, ZNF441, ZNF442, ZNF443, ZNF444, ZNF445, ZNF449, ZNF45, ZNF451, ZNF454, ZNF460, ZNF461, ZNF467, ZNF468, ZNF470, ZNF471, ZNF479, ZNF48, ZNF480, ZNF483, ZNF484, ZNF485, ZNF486, ZNF490, ZNF491, ZNF492, ZNF493, ZNF496, ZNF497, ZNF500, ZNF501, ZNF502, ZNF503, ZNF506, ZNF507, ZNF510, ZNF513, ZNF514, ZNF516, ZNF517, ZNF519, ZNF521, ZNF524, ZNF525, ZNF526, ZNF527, ZNF528, ZNF529, ZNF530, ZNF532, ZNF534, ZNF536, ZNF540, ZNF541, ZNF543, ZNF544, ZNF546, ZNF547, ZNF548, ZNF549, ZNF550, ZNF551, ZNF552, ZNF554, ZNF555, ZNF556, ZNF557, ZNF558, ZNF559, ZNF560, ZNF561, ZNF562, ZNF563, ZNF564, ZNF565, ZNF566, ZNF567, ZNF568, ZNF569, ZNF57, ZNF570, ZNF571, ZNF572, ZNF573, ZNF574, ZNF575, ZNF577, ZNF578, ZNF579, ZNF580, ZNF581, ZNF582, ZNF583, ZNF584, ZNF585A, ZNF585B, ZNF586, ZNF587, ZNF589, ZNF592, ZNF594, ZNF595, ZNF596, ZNF597, ZNF598, ZNF599, ZNF600, ZNF605, ZNF606, ZNF607, ZNF610, ZNF611, ZNF613, ZNF614, ZNF615, ZNF616, ZNF619, ZNF620, ZNF621, ZNF622, ZNF623, ZNF624, ZNF625, ZNF626, ZNF627, ZNF628, ZNF629, ZNF630, ZNF639, ZNF641, ZNF646, ZNF648, ZNF649, ZNF652, ZNF653, ZNF654, ZNF655, ZNF658, ZNF66, ZNF660, ZNF662, ZNF664, ZNF665, ZNF667, ZNF668, ZNF669, ZNF670, ZNF671, ZNF672, ZNF674, ZNF675, ZNF676, ZNF677, ZNF678, ZNF679, ZNF680, ZNF681, ZNF682, ZNF683, ZNF684, ZNF687, ZNF688, ZNF689, ZNF69, ZNF691, ZNF692, ZNF695, ZNF696, ZNF697, ZNF699, ZNF7, ZNF70, ZNF700, ZNF701, ZNF705A, ZNF705D, ZNF705G, ZNF706, ZNF707, ZNF708, ZNF709, ZNF71, ZNF710, ZNF711, ZNF713, ZNF714, ZNF716, ZNF717, ZNF718, ZNF721, ZNF726, ZNF727, ZNF729, ZNF730, ZNF732, ZNF735, ZNF736, ZNF74, ZNF740, ZNF746, ZNF749, ZNF75A, ZNF75D, ZNF76, ZNF761, ZNF763, ZNF764, ZNF765, ZNF766, ZNF768, ZNF77, ZNF770, ZNF771, ZNF772, ZNF773, ZNF774, ZNF775, ZNF776, ZNF777, ZNF778, ZNF780A, ZNF780B, ZNF782, ZNF784, ZNF785, ZNF786, ZNF787, ZNF789, ZNF79, ZNF790, ZNF791, ZNF792, ZNF793, ZNF799, ZNF8, ZNF80, ZNF800, ZNF805, ZNF808, ZNF81, ZNF813, ZNF814, ZNF816, ZNF823, ZNF827, ZNF829, ZNF83, ZNF830, ZNF831, ZNF835, ZNF836, ZNF837, ZNF84, ZNF841, ZNF844, ZNF845, ZNF846, ZNF85, ZNF853, ZNF860, ZNF875, ZNF878, ZNF879, ZNF880, ZNF883, ZNF891, ZNF90, ZNF91, ZNF92, ZNF93, ZNF98, ZNF99, ZRSR2, ZSCAN1, ZSCAN10, ZSCAN12, ZSCAN16, ZSCAN18, ZSCAN2, ZSCAN20, ZSCAN21, ZSCAN22, ZSCAN23, ZSCAN25, ZSCAN26, ZSCAN29, ZSCAN30, ZSCAN31, ZSCAN32, ZSCAN4, ZSCAN5A, ZSCAN5B, ZSCAN5C, ZSCAN9, ZSWIM1, ZXDA, ZXDB, ZXDC

Column: 41422_2021_467_MOESM10_ESM.xlsx-surface_gene_list-gene_symbol
Genes (1424): A2M, A4GALT, AARS1, ABCA1, ABCA2, ABCA5, ABCA7, ABCA8, ABCB1, ABCC1, ABCC2, ABCC4, ABCC5, ABI3BP, ACAA1, ACE, ACHE, ACKR3, ACP2, ACTB, ACTN1, ACTN4, ACVR1, ACVR2A, ACVR2B, ADAM10, ADAM12, ADAM15, ADAM17, ADAM19, ADAM22, ADAM8, ADAM9, ADAMTS15, ADAMTSL4, ADCY3, ADCY6, ADCY7, ADCY9, ADGRA2, ADGRA3, ADGRE2, ADGRE3, ADGRF1, ADGRF5, ADGRG1, ADGRG2, ADGRG6, ADGRL2, ADGRL4, ADORA1, ADRA2A, ADRA2C, ADRB2, AEBP1, AGPS, AGRN, AGTR1, AGTR2, AHSG, AKAP11, ALCAM, ALPL, ALPP, AMBP, AMIGO1, AMIGO2, ANGPT1, ANGPTL1, ANGPTL2, ANGPTL4, ANO5, ANO6, ANO9, ANPEP, ANTXR1, AOC3, APCDD1, APLF, APLNR, APLP1, APLP2, APMAP, APOB, APOD, APOH, AQP1, AREG, ARSB, ARSF, ARSL, ASAH1, ASIC1, ASPH, ASPN, ATF6B, ATG9A, ATL1, ATP1A1, ATP1A3, ATP1B1, ATP1B2, ATP1B3, ATP6AP1, ATP6V0A1, ATP6V0A2, ATRAID, ATRN, ATRX, AXL, B3GLCT, B3GNT2, B4GALT3, B4GALT5, BACE1, BCAM, BCAN, BCHE, BDNF, BGN, BIRC6, BMP1, BMPR2, BPNT2, BRI3BP, BSCL2, BSG, BST1, BST2, BTD, BTLA, BTN2A1, BTN3A3, C11orf24, C1QTNF2, C1orf159, C3, C4A, C4BPA, C4BPB, C6orf120, CA12, CACHD1, CACNA2D1, CACNA2D2, CACNG6, CADM1, CADM2, CADM3, CADM4, CALCRL, CALR, CALU, CANT1, CANX, CAPNS1, CASD1, CASP7, CCDC126, CCDC80, CCR4, CCR7, CCT4, CD101, CD109, CD14, CD151, CD160, CD163, CD164, CD180, CD19, CD1B, CD1C, CD1D, CD2, CD200, CD200R1, CD22, CD226, CD244, CD27, CD274, CD276, CD28, CD302, CD33, CD34, CD36, CD37, CD38, CD3D, CD3G, CD4, CD40, CD40LG, CD44, CD46, CD47, CD48, CD5, CD53, CD55, CD58, CD59, CD6, CD63, CD68, CD69, CD7, CD70, CD72, CD74, CD79A, CD79B, CD80, CD82, CD83, CD84, CD86, CD96, CDC50A, CDC50B, CDCP1, CDH1, CDH10, CDH11, CDH13, CDH15, CDH17, CDH19, CDH2, CDH3, CDH4, CDH5, CDH6, CDH8, CDH9, CDON, CDSN, CEACAM1, CEACAM6, CEACAM8, CELSR1, CELSR2, CELSR3, CEMIP2, CERCAM, CERS2, CERS6, CES1, CFH, CGN, CHGA, CHL1, CHPF2, CHRNA3, CHST11, CHST12, CHST3, CHST6, CHST7, CHSY3, CLCA2, CLCN2, CLCN6, CLDN12, CLDND1, CLEC12A, CLEC14A, CLEC1A, CLEC1B, CLEC2B, CLEC2D, CLEC5A, CLMP, CLN3, CLN5, CLPTM1, CLPTM1L, CLTC, CLU, CMKLR1, CNNM2, CNNM3, CNNM4, CNR2, CNTFR, CNTN1, CNTN3, CNTNAP1, CNTNAP2, COL11A1, COL12A1, COL14A1, COL1A1, COL1A2, COL26A1, COL2A1, COL3A1, COL5A1, COL5A2, COL5A3, COL6A1, COL6A2, COL6A3, COL6A5, COL6A6, COL7A1, COLEC12, COLGALT1, COLGALT2, CP, CPD, CPM, CPQ, CPVL, CPZ, CR1, CR2, CRB2, CREG1, CRELD2, CRIM1, CRLF1, CRLF2, CRTAP, CSF1, CSF2RA, CSF2RB, CSPG4, CSPG5, CTNS, CTSA, CTSC, CTSD, CTSK, CTSL, CTSV, CXADR, CXCL16, CXCR1, CXCR3, CXCR5, CYBB, CYSLTR1, CYTH1, DAG1, DBH, DCBLD1, DCBLD2, DCHS1, DCN, DCT, DDR2, DGCR2, DISP2, DKK3, DMTF1, DMXL2, DNASE1L1, DNER, DPEP1, DPP4, DPP7, DPY19L4, DSC2, DSG2, DYNC2H1, ECE1, EDEM3, EDNRA, EEF1A1, EEF1D, EFCAB14, EFEMP1, EFNA1, EFNA4, EFNA5, EFNB1, EFNB2, EFNB3, EGFR, ELANE, ELAPOR2, ELFN1, ELFN2, ELOVL4, ELOVL6, EMB, EMC1, EMILIN1, EMILIN2, EMP1, EMP2, EMP3, ENG, ENO1, ENPEP, ENPP1, ENPP3, ENPP4, ENTPD1, ENTPD2, ENTPD7, ENTREP3, EOGT, EPCAM, EPDR1, EPHA1, EPHA2, EPHA3, EPHA4, EPHA5, EPHB1, EPHB2, EPHB3, EPHB4, EPX, ERAP1, ERAP2, ERBB2, ERBB3, ERGIC2, ERLIN1, ERMP1, ERO1A, ERO1B, ESAM, EVI2A, EXTL2, EXTL3, F11R, F13A1, F2, F2R, F2RL3, F3, F5, FAM171A1, FAM171A2, FAM174A, FAM174B, FAM20B, FAM234A, FAM234B, FAP, FAS, FAT1, FAT3, FAT4, FBLN2, FBN1, FBN2, FCAR, FCER2, FCGR1A, FCGR2A, FCGR2B, FCGR3A, FCGR3B, FCGRT, FCRL2, FCRL3, FCRL5, FCRL6, FGA, FGB, FGFR1, FGFR2, FGFR3, FGFR4, FGFRL1, FGL2, FICD, FKBP10, FKBP14, FKBP7, FKBP9, FKRP, FKTN, FLG2, FLNA, FLRT1, FLRT2, FLT1, FLT3, FLT4, FN1, FNDC5, FOLR1, FRAS1, FREM2, FSTL1, FZD4, GAA, GABRA2, GABRB3, GALNS, GALNT1, GALNT11, GALNT17, GALNT5, GAPDH, GAPDHS, GBA1, GDF15, GDPD5, GFRA1, GFRA2, GGCX, GGT1, GGT5, GGT7, GLA, GLB1, GLCE, GLG1, GLMP, GLT8D1, GLT8D2, GMPPB, GMPS, GNPTAB, GNPTG, GNS, GOLIM4, GOLM1, GOLM2, GP5, GPC1, GPC4, GPC5, GPI, GPM6B, GPNMB, GPR107, GPR132, GPR155, GPR174, GPR176, GPR39, GPR65, GPRC5A, GREM1, GRIA2, GRID1, GRIK3, GRN, GUSB, GXYLT1, GZMH, HEG1, HEPACAM, HEPACAM2, HEXA, HEXB, HFE, HGSNAT, HHIP, HHLA2, HLA-A, HLA-B, HLA-C, HLA-DPA1, HLA-DPB1, HLA-DQA1, HLA-DQA2, HLA-DQB1, HLA-DQB2, HLA-DRA, HLA-DRB1, HLA-DRB3, HLA-DRB4, HLA-DRB5, HLA-E, HLA-F, HMCN1, HNRNPK, HNRNPU, HP, HPX, HS2ST1, HS6ST1, HSD11B1, HSD17B2, HSP90AA1, HSP90AB1, HSP90B1, HSPA13, HSPA8, HSPD1, HSPG2, HTR1D, HTR2B, HYAL2, HYOU1, ICAM1, ICAM2, ICAM3, ICAM5, ICOSLG, IDH2, IFI30, IFNAR1, IFNAR2, IFNGR1, IGDCC4, IGF1R, IGF2R, IGFBP3, IGLON5, IGSF1, IGSF3, IGSF8, IKBIP, IL10RA, IL10RB, IL13RA1, IL13RA2, IL17D, IL17RA, IL17RB, IL17RD, IL18R1, IL1R1, IL1R2, IL1RAP, IL27RA, IL2RA, IL2RB, IL2RG, IL36R, IL3RA, IL4R, IL5RA, IL6ST, IL7R, INHBE, INSR, INTS12, ISLR, ITFG1, ITGA1, ITGA10, ITGA11, ITGA2, ITGA2B, ITGA3, ITGA4, ITGA5, ITGA6, ITGA7, ITGA8, ITGA9, ITGAE, ITGAL, ITGAM, ITGAV, ITGAX, ITGB1, ITGB2, ITGB3, ITGB4, ITGB5, ITGB6, ITGB7, ITGB8, ITIH2, ITM2B, ITPR1, ITPR3, ITPRIP, JAG1, JAG2, JAM2, JAM3, JAML, KCNA3, KCNE3, KCNH2, KCNK17, KIAA0319L, KIAA1549, KIDINS220, KIR2DL3, KIR2DL5A, KIR2DS1, KIR2DS4, KIR3DL1, KIRREL1, KIT, KITLG, KLRB1, KLRC1, KLRF1, KLRG1, KNG1, KRT1, L1CAM, LAIR1, LAMA1, LAMA2, LAMA3, LAMA4, LAMA5, LAMB1, LAMB2, LAMB3, LAMC1, LAMC2, LAMP1, LAMP2, LAMP3, LDLR, LEMD2, LEPR, LGALS3BP, LGMN, LIFR, LILRA1, LILRA5, LILRB1, LIPA, LIPG, LMAN2, LMAN2L, LMBRD1, LMBRD2, LMF2, LMNA, LNPEP, LOX, LOXL4, LPAR5, LRFN1, LRP1, LRP10, LRP11, LRP12, LRP1B, LRP2, LRP4, LRP5, LRPAP1, LRRC15, LRRC25, LRRC32, LRRC4B, LRRC8A, LRRC8B, LRRC8C, LRRN1, LRRN4CL, LSAMP, LTB, LTB4R, LTBP1, LTBP3, LTBR, LTF, LUM, LY6K, LY75, LY9, LYPD3, LZTFL1, M6PR, MAN2A1, MAN2A2, MAN2B1, MAN2B2, MARCKS, MBTPS2, MCAM, MCEMP1, MCOLN1, MDGA1, MEGF8, MELTF, MERTK, MET, METTL9, MFAP3, MFAP3L, MFAP4, MFAP5, MFGE8, MFNG, MFSD8, MGAT4B, MGAT5, MGAT5B, MIA3, MICA, MICB, MILR1, MINPP1, MME, MMGT1, MMP13, MMRN1, MOXD1, MPHOSPH9, MPO, MPZ, MPZL1, MPZL2, MR1, MRC1, MRC2, MRGPRF, MS4A1, MSLN, MSR1, MST1R, MUC16, MUC4, MXRA5, MXRA8, MYH9, MYL6B, MYOF, MYORG, NAAA, NAALADL2, NAGA, NAGLU, NAGPA, NAV2, NCAM1, NCAM2, NCEH1, NCLN, NCOR2, NCR3, NCSTN, NECTIN1, NECTIN2, NECTIN3, NEGR1, NELL1, NEMP1, NEO1, NEU1, NFASC, NID2, NKTR, NLGN1, NLGN2, NLGN4X, NMUR1, NOCT, NOMO3, NOP56, NOTCH1, NOTCH2, NPC1, NPR1, NPR2, NPR3, NPTN, NPTX1, NPTX2, NPY1R, NRCAM, NRP1, NRP2, NT5E, NTM, NTN3, NTNG1, NTRK1, NTRK2, NTRK3, NTSR1, NUP210, NXF2, NXPH4, OGFOD1, OGN, OLFM1, OLFML2A, OLFML2B, OLFML3, OLR1, OPCML, ORM1, OSCAR, OSMR, OSTM1, P2RX1, P2RX4, P2RX7, P2RY10, P2RY11, P2RY8, P3H1, P3H4, P4HA1, P4HA2, PA2G4, PACC1, PANX1, PARM1, PBXIP1, PCBP2, PCBP3, PCDH1, PCDH15, PCDH17, PCDH18, PCDH19, PCDH20, PCDH7, PCDH9, PCDHA10, PCDHA11, PCDHA6, PCDHGA12, PCDHGA8, PCDHGA9, PCDHGB1, PCDHGB4, PCDHGB5, PCDHGB7, PCDHGC3, PCDHGC5, PCYOX1, PDCD1, PDCD1LG2, PDE4B, PDGFRA, PDGFRB, PEAR1, PECAM1, PFN1, PGAP1, PGAP6, PHB2, PI16, PIEZO1, PIEZO2, PIGG, PIGN, PIGS, PIGT, PILRA, PKD2, PKHD1L1, PKM, PLA2G3, PLA2R1, PLAT, PLAU, PLAUR, PLBD1, PLBD2, PLD3, PLD4, PLOD1, PLOD2, PLOD3, PLP2, PLPP1, PLPP2, PLPP3, PLTP, PLVAP, PLXDC1, PLXNA1, PLXNA2, PLXNA3, PLXNA4, PLXNB1, PLXNB2, PLXNB3, PLXNC1, PLXND1, PMEL, PMEPA1, PNPLA6, PODXL, PODXL2, POFUT2, POFUT4, POGLUT3, POMK, POMT1, POMT2, PON1, PON2, POPDC1, POSTN, PPIAL4A, PPIB, PPM1L, PPT1, PPT2, PRELP, PRF1, PRG2, PRKCSH, PRNP, PROCR, PROM1, PROM2, PRRC2C, PRSS23, PRSS35, PSAP, PTAFR, PTBP1, PTCH1, PTGDR2, PTGER2, PTGER3, PTGFRN, PTGIR, PTGS2, PTK7, PTPRA, PTPRB, PTPRC, PTPRD, PTPRF, PTPRG, PTPRJ, PTPRK, PTPRM, PTPRQ, PTPRS, PTPRZ1, PTTG1IP, PVR, PXDN, QSOX1, QSOX2, RAB5C, RAET1G, RALY, RAMP3, RCN1, RCN3, RECK, RELL1, RERG, RET, RFNG, RHBDF2, RNF13, RNF130, RNF149, ROBO1, ROR1, ROR2, RPL17, RPL18, RPL19, RPL21, RPL27A, RPL28, RPL3, RPL32, RPL35, RPL35A, RPL37A, RPL9, RPLP2, RPN1, RPN2, RPS15A, RPS23, RSL1D1, RTN4, RTN4R, RYK, RYR3, S1PR1, S1PR2, S1PR3, S1PR4, S1PR5, SCAP, SCARA3, SCARA5, SCARB1, SCARB2, SCARF2, SCN2A, SCN2B, SCN4B, SCN7A, SCNN1D, SDK1, SDK2, SEC22B, SEL1L, SEL1L3, SELL, SELP, SELPLG, SEMA3A, SEMA3C, SEMA4A, SEMA4B, SEMA4C, SEMA4D, SEMA4F, SEMA4G, SEMA5A, SEMA6B, SEMA7A, SERINC1, SERPINA1, SERPINA3, SERPINB2, SERPINE2, SERPINF1, SERPING1, SERPINH1, SERPINI1, SEZ6L2, SGCB, SGCD, SGCE, SGCZ, SIDT2, SIGLEC1, SIGLEC10, SIGLEC12, SIGLEC5, SIGLEC6, SIGLEC7, SIGLEC9, SIL1, SIRPA, SIRPB1, SIRPG, SLAMF1, SLAMF6, SLAMF7, SLC11A2, SLC12A2, SLC12A5, SLC12A6, SLC12A7, SLC12A9, SLC14A1, SLC15A2, SLC15A3, SLC15A4, SLC19A1, SLC19A2, SLC1A3, SLC1A4, SLC1A5, SLC22A16, SLC22A23, SLC22A4, SLC22A5, SLC23A2, SLC26A2, SLC26A5, SLC26A6, SLC29A1, SLC29A2, SLC29A4, SLC2A1, SLC2A13, SLC2A4, SLC2A5, SLC2A9, SLC36A4, SLC38A1, SLC38A12, SLC38A6, SLC38A9, SLC39A10, SLC39A14, SLC39A6, SLC39A8, SLC3A2, SLC43A1, SLC43A3, SLC44A1, SLC44A2, SLC44A5, SLC45A2, SLC45A4, SLC46A1, SLC4A2, SLC4A7, SLC5A1, SLC5A3, SLC60A1, SLC6A11, SLC6A14, SLC6A15, SLC6A2, SLC6A6, SLC6A8, SLC6A9, SLC7A1, SLC7A2, SLC7A5, SLC8A1, SLC8B1, SLC9A1, SLC9A7, SLC9A9, SLC9D1, SLCO2A1, SLCO3A1, SLCO4A1, SLCO4C1, SLIT2, SLIT3, SLITRK2, SLITRK3, SLITRK4, SLITRK6, SMO, SMPD1, SMPDL3B, SNRPD2, SORCS1, SORCS2, SORL1, SORT1, SPANXB1, SPPL2A, SPPL2B, SPRING1, SQOR, SRSF3, SSR1, SSR2, ST14, ST3GAL1, ST3GAL4, ST3GAL5, ST3GAL6, ST6GALNAC3, ST8SIA4, STAB1, STEAP4, STIM1, STS, STT3A, STT3B, SUCNR1, SUCO, SULF1, SULF2, SUMF1, SUN1, SUN2, SUSD1, SUSD2, SUSD5, SV2A, SYPL1, TACSTD2, TAGLN2, TBXA2R, TCTN2, TEK, TENM1, TENM2, TENM4, TF, TFPI, TFPI2, TFRC, TGFB1, TGFBR2, TGFBR3, THBD, THBS1, THBS2, THBS3, THSD1, THSD4, THSD7A, THY1, TIE1, TIGIT, TIMP1, TLL1, TLL2, TLR1, TLR2, TLR3, TLR4, TLR9, TM2D1, TM2D3, TM9SF1, TM9SF3, TMC7, TMED4, TMED7, TMED9, TMEFF1, TMEM106B, TMEM106C, TMEM131, TMEM131L, TMEM132A, TMEM132B, TMEM132E, TMEM156, TMEM179B, TMEM181, TMEM200B, TMEM245, TMEM248, TMEM25, TMEM259, TMEM26, TMEM63A, TMEM63B, TMEM63C, TMEM87A, TMEM87B, TMEM9, TMEM94, TMIGD2, TMPRSS5, TMX3, TMX4, TNC, TNFRSF11A, TNFRSF11B, TNFRSF13B, TNFRSF14, TNFRSF17, TNFRSF1A, TNFRSF21, TNFRSF25, TNFRSF8, TNFRSF9, TNFSF18, TNXB, TOR1AIP1, TOR1AIP2, TOR1B, TOR3A, TPBG, TPI1, TPP1, TPTE, TRAP1, TRB, TRHDE, TRHR, TRPC6, TRPV2, TSHR, TSPAN1, TSPAN13, TSPAN14, TSPAN15, TSPAN18, TSPAN2, TSPAN3, TSPAN31, TSPAN33, TSPAN4, TSPAN6, TSPAN8, TSPAN9, TTC17, TTYH2, TTYH3, TUBA4A, TUBB, TUBB4B, TUBB6, TXNDC15, TYR, TYRO3, TYRP1, UBA1, UGGT1, UGGT2, UGT1A9, UGT8, ULBP2, ULBP3, UNC5A, UNC5B, UNC5C, UQCRC2, UST, VAMP5, VASN, VCAM1, VCAN, VDAC1, VDAC2, VEGFC, VIM, VIPR1, VNN1, VNN2, VSIR, VSTM1, VSTM4, VTN, VWF, WDR13, WNT11, WNT5A, WNT5B, XRCC6, YBX1, YWHAQ, ZC3HAV1, ZDHHC23, ZDHHC5, ZNF844, ZP4

Column: 41422_2021_467_MOESM10_ESM.xlsx-surface_gene_list-CD
Genes (196): ABCB1, ACE, ADAM10, ADAM8, ADGRE2, ALCAM, ANPEP, ATP1B3, BCAM, BSG, BST1, BST2, BTLA, CCR4, CCR7, CD101, CD109, CD14, CD151, CD160, CD163, CD164, CD180, CD19, CD2, CD200, CD22, CD226, CD244, CD27, CD274, CD276, CD28, CD302, CD33, CD34, CD36, CD37, CD38, CD4, CD40, CD40LG, CD44, CD46, CD47, CD48, CD5, CD53, CD55, CD58, CD59, CD6, CD63, CD68, CD69, CD7, CD70, CD72, CD74, CD80, CD82, CD83, CD84, CD86, CD96, CDCP1, CDH1, CDH2, CDH5, CEACAM6, CEACAM8, CR1, CR2, CSF2RA, CSF2RB, CXCR1, CXCR3, CXCR5, DPP4, ENPEP, ENPP3, ENTPD1, ERBB2, F11R, F3, FAS, FCAR, FCER2, FCGR1A, FCGR3B, FCRL5, FGFR1, FGFR2, FGFR3, FGFR4, FLT3, FZD4, GGT1, GP5, ICAM1, ICAM2, ICAM3, ICOSLG, IFNGR1, IGF1R, IGF2R, IGSF8, IL17RA, IL18R1, IL1R2, IL2RB, IL2RG, IL3RA, IL4R, IL5RA, IL6ST, IL7R, INSR, ITGA1, ITGA2B, ITGA5, ITGA6, ITGAE, ITGAV, ITGB1, ITGB2, ITGB3, ITGB4, JAG1, JAM2, KIT, KLRB1, L1CAM, LAIR1, LAMP1, LAMP2, LAMP3, LEPR, LIFR, LRP1, LY9, MCAM, MELTF, MME, MRC1, MRC2, MSR1, MST1R, NCAM1, NCR3, NECTIN1, NECTIN2, NECTIN3, NRP1, NT5E, PDCD1, PDCD1LG2, PECAM1, PLAUR, PLXNC1, PRNP, PROM1, PTGDR2, PTGFRN, PTPRC, PTPRJ, PVR, SELL, SELP, SELPLG, SEMA4D, SEMA7A, SIGLEC1, SIGLEC5, SIGLEC6, SIGLEC7, SIRPB1, SIRPG, SLAMF1, SLAMF7, SLC44A1, TFRC, THBD, THY1, TLR1, TLR2, TLR3, TLR4, TLR9, TNFRSF11A, TNFRSF13B, TNFRSF17, TNFRSF1A, TNFRSF8, TNFRSF9, VCAM1
